Paper: PMC7414915
Gene lists read by software from the paper's tables and supplementary files (Rummagene). Names were converted to human gene symbols, whatever the organism studied; row order is not kept.

Column: 41467_2020_17770_MOESM4_ESM.xlsx-Fig_5A-Unnamed_1
Genes (88): BMX, NTRK3, TNK2, JAK3, FYN, CSK, EPHA10, MET, EPHB2, TEC, MERTK, NTRK1, KDR, TYRO3, TEK, PDGFRB, EPHB1, FGR, ROS1, FGFR3, MST1R, FLT4, ITK, TYK2, FES, RYK, ROR1, EPHA6, FGFR1, PTK2, EPHA4, PTK2B, CSF1R, ALK, HCK, SRC, TWF2, TWF1, PTK6, LTK, EPHA2, DDR1, EPHA7, PTK7, MATK, EGFR, TXK, YES1, ERBB2, NTRK2, ROR2, BLK, EPHA1, EPHA5, LMTK2, BTK, FGFR2, IGF1R, ERBB3, FLT3, EPHA3, FGFR4, EPHB4, JAK2, RET, FLT1, LCK, ABL1, EPHB6, LYN, KIT, JAK1, TIE1, FRK, PDGFRA, ERBB4, ABL2, TNK1, FER, INSR, EPHA8, AXL, SYK, TP53RK, MUSK, EPHB3, DDR2, STYK1
